Paper: PMC7993683
Gene lists read by software from the paper's tables and supplementary files (Rummagene). Names were converted to human gene symbols, whatever the organism studied; row order is not kept.

Column: aging-13-202723-s004.xlsx-Table_S3-Supplementary_Table_3_Survival_analysis_for_high_frequency_DE-mRNAs_in_TCGA-LIHC_and_GSE14520
Caption: results of the HF/DE-mRNA survival analysis (logrank test) are shown in Additional File 1: **Supplementary Table 3**
Genes (202): TAT S100A11 CGNL1 SLC25A15 PKM BHMT CYP4A11 DNASE1L3 NAP1L1 JPT1 PGK1 GNMT TSPAN13 ATP1B3 C8B ALDOB CPB2 CA9 DAB2 RGN PFKFB3 IGF2BP3 PRNP SCRN1 GYS2 CCL25 MAP1LC3B SLC2A2 ZG16 NPL EGLN3 NDRG1 AKR1D1 MMP12 TM4SF1 RNASE1 ADM PFKFB4 PGLYRP2 PROZ CLSTN1 BDH1 SERPINE2 SINHCAF MAFF S100A9 DAO ANXA2 PFN2 ITGAV MMP1 SLC22A7 ANLN SCPEP1 CYP27A1 XDH SLC38A3 VCAN LAMB1 GAS2L3 ABCC1 TMSB10 ITIH2 ABAT ITGA2 GSDME ALDH5A1 HPX B3GNT5 SPP1 CYP2C9 DPYS SERPINA4 C6 MOGAT2 LPCAT1 CFHR3 HAAO SLC2A1 ANXA10 FMNL2 DHRS1 ITIH1 TMPRSS6 LPA KHK HGD RDH16 EPDR1 MMP7 IGFALS CPS1 SERPINA10 ALDOA MYLIP SELENBP1 VNN2 COLEC12 ANO1 UPB1 KNG1 SPP2 AFM OGFRL1 CEP55 CYP4V2 APOC3 PLBD1 F13B DGAT2 PON1 NPEPPS SLC38A1 SLC10A1 MAPRE1 HAGH C12orf75 BAMBI LOX CLIC1 CYP7A1 HILPDA EHHADH SERPINC1 SLC1A5 LHFPL2 ADH1A AZGP1 PNMA1 IGFBP3 ACSM2B RHOQ CNGA1 SLC6A1 GOT2 SOX4 CSTB ENO2 RBP5 ANXA5 DMGDH GCNT3 MMP9 CYP3A5 MARCKS TNFAIP3 SLC22A1 PLAUR A1BG KLF15 CHAD STK39 CFHR4 HMGCS2 FMO4 HSD17B13 CCT2 PLOD2 CTHRC1 LDHA F9 SPAG4 SERPINA6 ASAH1 CORO1C CXCL5 CYP4F2 RGS2 BCAT1 PON3 PPT1 MMD FTCD HK2 G6PD MARCKSL1 GPLD1 APOA1 LGALS1 SLC27A5 PFKP NR1I2 IER3 ADHFE1 G6PC1 GDF15 SORBS2 HIF1A ETV5 CAT HRG POGLUT3 HGFAC ADAM9 ECHDC2 CKS2 SERPINF2 PIPOX LECT2 ACSM2A CTSC ENO1

Column: aging-13-202723-s004.xlsx-Table_S3-Unnamed_7
Caption: results of the HF/DE-mRNA survival analysis (logrank test) are shown in Additional File 1: **Supplementary Table 3**
Genes (204): ACOX2 TMSB10 APOC3 RBP4 DPYS CTSC KLF4 SLC6A1 SLC1A5 HK2 MAPRE1 SLCO2B1 HPD CES2 SORBS2 SLC25A15 SPP1 SLC27A5 SELENBP1 CYP27A1 CUX2 SLC27A2 ETNK2 PON3 SLC22A7 ATP1B3 CYP4A11 NR1I3 SPP2 STC1 MARCKS EHHADH TTR CYP3A7 DDIT4 G6PD HIF1A GAMT BDH1 SINHCAF MAFF VNN2 HAGH HRG LDHA TAT MMP12 PKM GOT2 CKS2 APOA1 SERPINE1 BPHL AGXT PFKFB3 BACE2 ADM PLG CNGA1 CYP3A5 IL6R ACADSB NR1I2 TCIM ANXA10 LAMB1 GLS2 JPT1 F12 CAT DAB2 COXFA4L2 ADAM9 DNASE1L3 LECT2 CYP4F3 RGN FETUB CA9 JUN CLIC1 SOX4 CXCL5 CYP7A1 F11 CLSTN1 ITIH1 NEDD9 GJB1 ADH1A RGS2 MMD TFR2 MMUT PEMT MASP2 FBP1 TNFRSF21 DUSP5 S100A6 PROZ OSGIN1 SLC38A1 ABAT MYLIP SLC38A3 EGLN3 MAT1A LPCAT1 CFHR4 MMP9 PNMA1 PCK2 SPAG4 FMO4 C8B ACSM5 SCRN1 MLXIPL SLC22A1 ETV5 FTCD SLC2A2 CORO1C ANXA5 CCL25 HMGCS2 CXCR4 PON1 LHFPL2 HMOX1 CEP55 UPB1 S100A9 EPHA1 SLC10A1 G6PC1 NAP1L1 TMPRSS6 F13B RDH16 GPLD1 SLC16A2 GOLM1 HAAO AZGP1 DDIT3 LRP12 ECHDC2 ALDH5A1 CHAD ABCB4 ALDOA CCT2 PID1 NDRG1 LOX IER3 TM4SF1 CYP2A6 APOC2 SERPINC1 ZG16 TSPAN13 EPHX1 ANXA2 CCL20 ALDOB HGD AKR1D1 AFM HSD17B8 CD24 DHRS1 DHTKD1 NTS GNMT SERPINA10 SERPINA6 CPB2 IGF2BP3 DAO GDF15 OGDHL MARCKSL1 IGFBP3 GCNT3 CLDN15 PIPOX PHYH CYP2A7 ENO1 KLKB1 SLC17A4 ATP2B2 SCD DUSP6 TMSB4X PLOD2 ACSM2B ARG1 BHMT KNG1 CRYL1

Column: aging-13-202723-s010.xlsx-Table_S10-Unnamed_1
Caption: concentrated in the high hypoxia score group (Supplementary Figure 5A and Additional File 1: **Supplementary Table 9**)
Genes (265): SAA4 P3H3 RGS2 NEK7 TMSB4X SESN3 ASPH FTO RNF145 RAG2 SRPX2 AGAP3 SAMD4A TACC2 CACNA1D KNG1 LPP CD63 CRIP3 ODC1 CREG1 ATOH8 BBC3 AGO2 RAB8B HIF1A PARD3 CSNK1G1 RUBCN UGP2 ARF1 STN1 HDAC4 DNAJB12 NECTIN1 KMT2A SCCPDH GPR176 PCSK6 TFAP4 USP54 IGHMBP2 ASCL2 SPTBN1 ZFPM1 CA13 SHISA4 TTC36 BACE2 UTRN RELL1 BMERB1 TRAF5 ANPEP RHOBTB1 MAP3K9 TACC1 DHRS12 SLC9A1 PLEKHA2 RASA3 LRMDA PPP1R3C LRP12 C11orf91 CCN4 HPS4 SLC7A5 NTN1 BAK1 CELSR1 TRIM31 SREBF1 CPAP RPTOR PIK3R1 CUX1 TBL1XR1 MYADM CSRNP1 ABTB3 ESR1 IL18 KDM2B DTX1 CIRBP TYRO3 CSNK1E CYTH1 ARL14 HMGCS2 LIMS2 FOXK1 RAPGEF2 SELENOS TMEM278 CRIM1 ATG7 ZFP36 PPP1R15A LYPD1 MB IGFBP4 NFATC4 AXIN2 TRIB1 PHLDA1 THSD4 FMNL2 BAIAP2L2 NOD1 ITGB3 FERMT1 ZC3H4 HLA-E TBX4 MAP3K8 MID1 SEC14L1 CST7 NR2F2 CRYAA ANXA2 GLRX TBC1D1 TNFSF18 DDAH2 ZBTB7C NAV2 TMSB10 IGFALS POLK UHRF1 NPM1 CLIC1 VAV2 RHCG SBNO2 RUNX1 SPP1 RASSF5 CAB39 STARD13 FAM149A SERPINB1 NEK9 EYA2 ART4 GCK MTA2 KCNMA1 HAO2 ANKRD9 CDC42EP3 ZNF710 HOXA3 CD82 KDM4B ADCY7 LMNA PAPPA2 CPED1 DYRK3 PARP4 FOXN3 TTC39A ANO6 CLASP1 ME3 SPRED2 TTBK1 POFUT1 PNMA1 FXYD1 FNDC3B TMEM165 RAB11FIP3 SLC12A7 SMAD2 PACSIN2 ST3GAL6 MARF1 THUMPD2 MEIS2 NOSTRIN ZBTB38 LIPH LDB1 TUBA1C MYEOV S100A2 PKM HOXA4 QTGAL MMP1 DHX9 SALL1 GPLD1 WIPI1 TPST1 TKT ALDOB GDI1 ZNF267 TPRG1 BCL11B INPP5A RIN2 OGDH ENC1 JAKMIP2 FETUB SELENOO TM4SF4 UBA2 PC PACS1 TM4SF1 DKK3 ATP1B1 SHC1 SSBP4 DAB1 SHD TLE5 SLC1A5 RNF149 MARCKS ARID4B TTYH3 ANO1 IFRD1 SELENOP FKBP8 ASAP2 SLC38A3 CLIP1 SNCAIP STK40 IER3 CCDC12 ZNF608 SNX18 STIP1 SLF2 IL36R HGF BEST3 ELFN2 BCL2L15 THRA PLEKHG2 CFAP45 ATP10B NR3C1 MEDAG OAZ1 ZC3H12D ATXN1 CACNA1A SIX1 WASHC4 CCSAP HHATL NRP1

Column: aging-13-202723-s003.xlsx-Table_S2-Supplementary_Table_2_High_frequency_DE-mRNA_list_extracted_from_10_HCC_cohorts
Caption: DE-mRNAs and 179 down-regulated DE-mRNAs. For a complete HF/DE-mRNA list, see Additional File 1: **Supplementary Table 2**
Genes (370): MOGAT2 PLIN2 F11 DUSP6 MAFF C12orf75 SOX4 LAPTM5 PHYH PKM F9 S100A4 HAAO HRG ANXA5 EPHA1 CEMIP2 ZDHHC2 DDIT3 CCL25 ENO2 RGS1 G6PD MMP7 SERPINA5 FCER1G CYP27A1 MAT1A TAT PON3 IER3 ANO1 SERPINE1 FETUB ACSM5 CXCR4 CGN PHLDA1 RBP5 TST RBP4 PLOD2 CYP3A7 CGNL1 HSD17B8 SCPEP1 SLC1A5 ATF3 NR1I2 ITGA2 F13B GOLM1 SEL1L3 SLC2A1 PEMT JPT1 DGAT2 STK39 TTC39C RRAGD GLYCTK EMP3 UPB1 HAGH BNIP3L TM7SF2 MMD SRGN TKT LYZ SLC2A2 ACOX2 CLDN14 DHTKD1 SPAG4 KLKB1 HGFAC PALMD SLC38A3 PFN2 TNFRSF21 GYS2 ALDOA CEP55 TM4SF4 MYLIP FNDC5 PRNP CLSTN1 C5AR1 CXCL6 MARCKSL1 MCUB ADH1A HMGCS2 CXCL5 KMO FOSL2 RHOQ CPB2 KLF15 EPDR1 PLA2G12B OSTM1 CCT2 ICAM1 RNASE1 IL6R GAMT RDH16 DHRS1 ABAT AZGP1 SHD LY96 GJB1 CLDN15 PCK2 KLF4 ACADSB MAP1LC3B DDIT4 SERPINC1 GAS2L3 OGFRL1 CCN1 ITIH2 HAVCR2 PPP1R1A JUN LAMB1 WIPI1 GPNMB HMOX1 CPVL FBP1 OSGIN1 CA9 SLC27A5 TMSB10 OGDHL MMUT PRAP1 ANLN HJV SPP2 LRP12 SERPINB9 SERPINF2 PGLYRP2 ATP2B2 ALDH5A1 BDH1 LHFPL2 LECT2 ETV5 GLS2 DMGDH MMP9 PROZ ABCB4 SLC6A1 GDF15 ADAM9 PAM C1QC KNG1 SERPINA6 LPCAT1 MMP12 SINHCAF ACSM2B APOC3 NDRG1 B3GNT5 BCAT1 SLCO2B1 DPYS QSOX1 IGFBP3 PLG PIPOX BCL2A1 ESPN IGF2BP3 TM4SF1 OLFM2 F7 BAMBI CTHRC1 C8B ALOX5AP CLIC1 PLBD1 STC1 CFHR3 APOA1 LPA BHMT PFKFB4 RND3 MLXIPL HK2 CRYL1 ZFP36 OSMR CYP7A1 CTSC ADHFE1 BPHL AKR1D1 DUSP5 CNGA1 PON1 CCL20 SLC27A2 S100A11 SCRN1 GPR137B UBE2Q2 ZG16 NR1I3 APOC2 ADM GOT2 VSIG4 AGXT F12 OLR1 PTGFRN TMEM51 ANKRD37 EGLN3 ATP1B3 PKLR SLC17A4 GPLD1 ENO1 KHK ANG CORO1C WNK3 CKS2 PPP1R15A ITGAV ASAP1 GNMT VCAN MASP2 PID1 DPYSL2 C6 CD24 CYP4F3 TFR2 EHHADH DAO CYP2A6 CYP4A11 ASAH1 HBEGF CUX2 SPP1 GSDME A1BG G6PC1 ANXA2 SLC7A7 NTS LDHA SERPINB1 PNMA1 LOX FMNL2 SORBS2 CAT SLC22A7 SLC2A3 ARL4C COXFA4L2 NEDD9 ERO1A BACE2 VNN2 SLC27A3 TSPAN13 CYP2C9 PGK1 EPHX1 LGALS1 RGS2 HPD SELENBP1 CLYBL POGLUT3 SAA4 TMSB4X ETNK2 XDH ACSM2A CYP3A5 CYP4F2 SERPINA4 RAB31 TMPRSS6 NAP1L1 NPL SLC25A15 MAPRE1 CES2 PFKFB3 ITIH3 CYP4V2 PLAUR FOS SERPINA10 TTR HSD17B13 CYP2A7 HPX FTCD SCD CFHR4 NPEPPS GPR183 SLC6A8 TNFAIP3 SERPINE2 TMEM45A ECHDC2 HIF1A GCNT3 DNASE1L3 HGD SLC38A1 S100A9 S100A8 PROC TYROBP CSTB ALDOB ABCC1 CPS1 DKK1 ANXA10 PANK1 FMO4 CD44 SLC10A1 PPT1 MMP1 PLTP COLEC12 MARCKS PFKP S100A6 QPCT RGN REEP6 HILPDA DAB2 AFM ARG1 SLC16A2 SLC22A1 TLR2 TCIM IGFALS ITIH1 CHAD

Column: aging-13-202723-s012.xlsx-Table_S12-Supplementary_Table_12_Significant_difference_in_RNA_alternative_splicing_events_between_high_hypoxia_score_and_low_hypoxia_score_groups_in_TCGA-LIHC
Caption: their distance from the transcription start site (TSS) are shown in Additional File 1: **Supplementary Table 11**
Genes (675): MRNIP FLT4 PCK2 OGFOD2 CREM MED7 GRK6 DOCK9 ITGB4 VCF2 SMIM29 CLK4 ANKHD1 MIA2 EGFL7 MDH2 HPS1 CAV2 EIF3K MPV17 SV2A USB1 NADK AGPAT4 RPL22L1 CBX5 ZC3HAV1 PKIG SS18 RNF115 PATJ GLE1 ABI1 SLC6A6 ABCD1 LGALS3 APBB1IP FKBP9 SLC44A1 BAD HDAC4 TCERG1 SH3GLB1 ARHGAP24 GBA1 AQP1 CNTNAP3 CIRBP RPP14 TIPE1 NPC1L1 SLC35D2 MPRIP NDUFA12 BUD31 EBNA1BP2 SPTBN4 CASP9 NPEPPS SUPT16H ASB1 DNAJC25 SMARCD3 PPM1A MASP1 CEP68 C1QTNF1 PSIP1 EIF6 PEX19 GTPBP2 NOP16 FNTA SEC31A TSLIG3B ASPHD1 PPCDC PRPF40A ST3GAL1 RNASE4 FAM193B SCP2 TULP3 PSMD6 KIAA1958 HS1BP3 SNX5 USP33 MTX1 ENDOV LILRB4 PRKCSH B4GALT4 MCRIP2 ZNF44 CLDN14 GEMIN7 NRP1 APTX TRMT44 DPP9 EIF3B ZEB2 FGD4 CMC4 CUL7 ABCB4 WHRN TBC1D23 GLUL SMCO4 ETS1 PCSK6 FLCN KIAA1217 CUTC CPNE1 SLC25A10 MORF4L2 EGLN3 PAICS ST6GALNAC6 RNF213 ZGPAT CPSF4 RPTOR NUDT6 TMEM205 PDGFRA TRAPPC4 NFYC MKNK2 SCHIP1 SIRT5 BLOC1S2 TCF20 APOC4 VWA8 GPR75-ASB3 CLK1 PEX26 HMGA2 RBBP5 FAM13C CEP41 MON2 COL18A1 ASAH1 SH3BP1 NHSL1 ECHDC2 FAXDC2 OXR1 USP38 ANK3 ACSM2B ALG2 TTC31 ISOC2 GUCD1 CRAT SMAGP TCAIM SLC6A12 VPS29 ZNF511 SLC52A2 DNASE1L3 DEF8 CHID1 SUB1 KIAA0513 PEX13 TTC39C FIG4 CDK2AP2 HES2 STAG1 CD55 RALGPS2 CNDP2 COQ10A LDHA RAD51B DST PDGFA BSG TBXAS1 PKM TNKS TFR2 SETX BAIAP2 ATP5MK THUMPD1 HAGH NTPCR R3HDM4 GTF2H1 FBXO7 CLK3 FCER1G TP53INP1 LAMA5 CNTNAP3B MPZL1 ANGPT2 INF2 MYO1G PLEKHB2 BCAT2 LATS1 ISCU ZCCHC10 CD44 PPP1R1A QSOX1 PLIN2 ASPH C11orf24 CGREF1 SLAIN2 DENND1A SUGT1 HNRNPL MYOM1 STAT6 PAK4 KAZN CEP78 NTAN1 NLRC5 RPS6KA5 KYAT1 THAP4 RPP30 SREBF1 F10 ADAMTS9 AIG1 PEMT TMEM18 SYNJ2 PSMG1 SNF8 CYRIB SYT17 GABPB1 MPPE1 SUMF2 DNAJC2 EPHX1 MIGA2 CYFIP2 SHMT2 PLPP5 MLLT6 COQ4 SRSF7 MFGE8 UBB SHISA5 C9orf85 CYTH1 SERPINA1 BEAN1 PPP3CB DNAJC16 FIBP TMEM8B FGFR4 CYB561A3 FRA10AC1 PFDN5 FARP2 NUDT4 TEF NME4 SLC61A1 SARDH CLYBL LRRFIP2 XBP1 BTNL9 RTN4 BCL2L1 CARD14 JMJD6 KIF16B TPD52 S100A13 LAT2 ITGA6 RALB GSTA4 FAM107B ARHGAP45 PCMTD1 CES1 PEX11A SLC39A14 SEC22C LAMC2 MLX DPY19L3 EIF3A BORCS8 HNF4A CEACAM1 VPS13B TET2 UQCR10 PRR13 EPN1 RPL14 QKI TERF1 KLF3 CXCL16 TSFM CRCP FOXA2 USHBP1 ENAH NR1I3 NPIPB5 GNB5 SLC66A2 XTBD1 ARPC4 GATB SLK KMT5B FDPS SCLY SLC47A1 CDC23 PDK1 CMTM7 ATG16L1 CCAR2 ARL6IP4 UBP1 GK MOGS BICD1 AP1B1 NOL3 ARL16 AKR1D1 CEP57L1 CIZ1 GBP2 KLC1 ASGR2 HGF RCL1 LIMCH1 UBE2D2 EGFR DNM2 MEPCE AAMDC TBC1D7 SLC25A37 FCHSD2 CYP4A11 PCDH1 XRN1 BCL2L11 UGP2 DCAF11 SULT1A3 PER1 MVB12B CYBC1 SNX19 MGRN1 ICA1L MBNL3 TRMU TIGD6 FAH CC2D1B IYD TOP2B AHI1 TXN2 LPXN CCDC57 SIDT2 SULT1A2 PI4KB ADGRE2 SLC9B2 KIF13B SERF1B ZNF493 NF2 COX16 MTSS1 EEIG2 CYP51A1 ILF3 TMEM219 CREBZF PCCB ANKDD1A ARHGEF10L TMEM126A ACOT9 TMEM213 SOD2 SFXN5 TRIM7 ACSM2A COL6A2 RASSF8 SNRPA1 NAA35 TECPR2 SUV39H2 FAM3A CLSTN1 FAM135A COA4 SLC35H1 PXMP2 GSTM2 CCDC50 NONO PAPSS2 IL4R ZNF280D CYB5R3 MAZ CDKN1A GSN ZSCAN20 UHRF2 LTBR NUP58 HAUS4 SLC50A1 DDIT3 PLGRKT PHF3 ATRAID RAB34 NEDD4L GLIPR1 BCAP31 ATP2A2 FN1 PILRB FRMD8 RBFOX2 CYP4A22 NECTIN2 CTPS2 NFIC TXLNA TMEM161B MTA1 TRIP4 ANO1 SLC48A1 EZR HLTF DECR2 EPHB2 RAI14 NDUFC1 ACSM5 C1QTNF6 HYAL1 ABCB8 PIGG ZNF7 DNAJC10 VEGFA SLC7A2 NINJ2 ACTR3B SFMBT2 MYO15A GDAP2 NR1I2 DHRS12 HERC3 ABCA6 PPIA UPB1 CLEC16A ATP5PF TM2D3 MAP3K13 ATF7IP KNG1 IFI6 DRC8 AP2S1 GLYCTK RPL32 FGFR3 SDSL IP6K2 ARMC8 RIPK2 GET1 PCTP VIRMA SPATS2 ANAPC11 CHEK2 C9orf72 ADK GLB1 CHD2 TMEM62 ZNF317 VPS9D1 SLC2A1 DHRS1 GMPPA BCHE RUVBL1 UROS EFEMP1 PARVB SUFU FCGRT EEF1E1 TMC6 LYN CCDC144A BACC1 NAIP KTN1 SIAH1 PPCS RXYLT1 MXRA7 IL15RA RAN USO1 EIF4A2 CLCN6 MCTP1 ANXA6 HNMT NEDD9 PSMA1 RBSN ABCC3 C12orf57 U2AF2 ZKSCAN7 PLA2G15 UBE2I ELOC TWSG1 GLS2 PLAAT3 IFTAP RARA COMMD7 TMPRSS6 EHMT1 ZNF638 PARD3 NRP2 MRTFB TRMT11 DENND2B MICAL3 PLEKHA5 SNAPC3 RNGTT GCDH ELP6 TNFSF13 CERCAM LCN2 PEAK1 NET1 SP140L CFLAR MVK NAP1L1 CARD6 ACAN IAH1 INO80C MTA3 GULP1 PALLD PUF60 TNFRSF12A SMARCA4 APLP2 PLTP WIPI2 OGG1 COX20 ZNF524 LDAF1 GK5 AMZ2 RIPOR2 SLC16A3 ING1 SHC1 PTPRC ATF5 TATDN3 KIDINS220 CSNK1D PHLDB2 RAPGEF3 PLOD1 CARD19 BANF1 SPTAN1 LAMA4 IDH1 PRKAB1 ZNF215 RBM39 TRIM33 LLGL2 CNST A1CF CEP85L MARK2 CEP57 CRK TRIP10 SLC29A1 CEP20 PARD6G JAM2 CLDN7 RNASE1 CDC14B PPP6R2 SLC22A1 RNH1 ANAPC13 GPR107 NFX1 SLC27A5 PTK2B ZFC3H1 ANG SERF1A DDX31 TUT7 VASH1 TMEM44 GTPBP10 HNRNPC SLC38A1 SPTBN1 USP39 NAA15 APOB NF1 MXI1 WIPF1 ANKRD42 CAPN1 RPGR MAFF ELK4
